Gene lists read by software from the paper's tables and supplementary files (Rummagene). Names were converted to human gene symbols, whatever the organism studied; row order is not kept.

Genes (542): RIPK1, OXNAD1, HMCN1, RASA2, EPHA3, RBM10, ZNF831, SVEP1, MAX, SMAD3, EHHADH, H3-5, IL20RA, IL15, FAT2, LNPEP, PHF6, PPP2R1A, NFE2L2, MED23, UGGT2, USP6, AJUBA, IFIT1, BRCA2, WT1, RAPGEF5, KMT2C, RAF1, ITGA9, USP9X, H3-3B, RAC1, ARID2, FANCD2, KEAP1, IKBKG, TRAF7, AKT1, CD48, ASXL1, MYC, NFATC4, SMAD2, TP53BP1, GNAS, ERBB2, ESR1, FANCG, SPTA1, IRF9, KDR, CREB1, PTPRK, LRP6, KIT, CD1D, CDH2, IL6R, DLG2, COL1A1, BLM, CXCL12, MPL, MAP3K1, ROS1, ACD, PRKCD, CBFB, PCDHA2, CD274, MLH1, KDM6A, ARHGEF2, IFNA8, FBXW7, PCED1B, KNSTRN, TAOK1, CNOT9, MX1, EBI3, MFNG, ATF6B, CSF2RA, CYLD, PYHIN1, CRTC3, HDAC9, KMT2E, CDKN2B, ARHGAP29, IFNGR2, ALPK1, IFNA4, PTGS1, MED12, FRYL, IFNK, FANCC, CCND1, UBC, GNAQ, IFIT3, IFRD1, PRDM2, IFIT1B, IFNW1, ARID1A, BRAF, PIAS4, OLFML2B, TBX3, MYCN, PTPRB, CASP8, ATM, EEF1A1, ROBO1, NOTCH1, MAP3K5, MBD1, CNTFR, EIF4G1, ALK, BMPR2, NF2, AFF4, IFI16, EZH2, PBRM1, ASPM, B2M, RPS27, DDX3X, XBP1, PIK3CA, FGFR3, FGFR4, TBC1D3B, ZFX, RHOA, XRN1, ELF3, IRF2BP2, LFNG, IRGM, ROBO2, IRF6, IFNGR1, TGIF1, SMAD4, MYCL, AOX1, IRF4, IFNG, IFNA2, BAP1, STAT1, PREX2, SPEN, TM2D1, OAS1, CEP290, MSH2, IRF5, NOTCH4, C1orf116, PCDHB12, IL21R, PAX5, ANKRD35, JAK1, SMARCA4, ATR, IDH1, MYB, TCF4, DCC, PCBP1, CDK8, NIPBL, IFNA6, CIC, HNF1A, HDLBP, RAD51C, IL12B, PPP6C, F5, MSH3, IFNL2, IFNA14, JUN, NPAS3, U2AF1, NCOR1, AHCTF1, TJP2, STK11, NDUFB9, IFNB1, ERBB4, ATP1B4, IRF2BP1, RET, FANCE, IRF2, IRF3, HYDIN, PDGFRA, MTOR, SOX10, FOXL2, GATAD1, TPTE2, CCDC28A, IL10RB, PIK3CB, BCL9L, IL9R, IFI30, FN1, MDM4, IFT80, IFNA1, CCND2, FAT1, CUX1, FANCI, MAP2K2, TRAIP, RANBP17, CRYM, GNAI2, ARHGAP21, NFIB, AR, SQSTM1, PTPN11, ELAVL4, OXA1L, NOTCH2, SLC27A3, IFRD2, COL9A2, HBD, UBR5, TTN, POLQ, SMARCD1, CSMD1, EYS, CTNNB1, IFIT2, FGFR2, WASF3, COL2A1, SETD2, IFNL1, STAT4, EIF2AK3, AHNAK, RNF43, MLLT11, ECT2L, CREBBP, GPS2, PSG4, LRRC37A3, MAP2K4, NRAS, CELA3B, BCL3, KEL, CDK12, WHR1, FOXA1, RELN, DNAH17, CDKN2C, IL4R, DAXX, PER1, CXCR4, CAMTA1, IRF8, POT1, MRPS31, IL11RA, ZFP36L2, SMO, NBPF10, ASXL2, NTRK2, CDK6, SOX2, LRPPRC, IL3RA, IFI44, TPTE, PRDM1, PLCG1, IKBKB, DNAJC11, IL2RB, GNA11, CDKN2A, KLF6, SOCS1, CDC27, BPTF, BCLAF1, IL5RA, IFIH1, DOCK2, SOX9, SEC24D, BRCA1, CSF3R, MET, TSC1, EIF4G3, ATP2A2, CHD6, SYNE1, WNK1, CRLF2, ANK3, KAT6A, COL11A1, PRG4, EP300, LEPR, KCNQ3, MRPS5, SERPINB3, NUGGC, ADAM29, SPRED1, ZNF638, IFI35, SLIT2, IDH2, STAT3, IFNAR2, JAK2, CNOT3, IFITM1, FANCA, F3, VIM, BCL11A, CHD9, ADAR, FANCF, FOXP1, RUNX1, SOCS3, TACC1, STAG2, IL7R, DICER1, PALB2, NKX2-1, CREB3, GABRA6, RASSF2, NUTM1, RGS3, ERBB3, PHOX2B, IREB2, H3-3A, HNF4A, PPIAL4G, AKT2, MEN1, QKI, PTEN, DNMT3A, RB1, AXIN1, TCF7L2, BRD7, IFI27, STAG1, NOTCH3, MRPL33, CTCF, RIGI, CLCC1, TCF12, MRPL30, GRB2, IL13RA1, GRIN2A, GATA3, IFNE, IL36A, POM121, SF3B1, IRS2, PIAS1, ACVR1B, TBL1XR1, OR2Y1, TLR4, ACVR2A, MAP3K13, CDX2, SPOP, HRNR, WDR12, RCAN2, ITSN1, NF1, FGFR1, ARHGAP35, FAS, FCRL1, MDM2, FLT3, PPM1B, FOXA2, ATRX, DDR2, CDKN1B, SP110, PIK3C2B, MAP3K9, MUC17, IFI6, BRWD1, SOS1, CHEK2, PCDHGA1, IL6, CDH1, VHL, SIRPB1, IFITM2, MAP3K4, SNX31, COL6A3, APC, IFNA5, MAP2K1, ARFGEF2, AQR, LSAMP, TMEM216, TDRD9, RASA1, ACAN, IL22RA2, KDM5C, IL12A, TRAF6, ISG15, RPL5, CHD3, MAGEC3, AFDN, BCOR, PLCB1, BUB1B, PMS2, IFI44L, TSC2, KRAS, TGFBR2, CD58, AXIN2, RAD21, SYK, PIK3R1, SETBP1, SOS2, TRRAP, CDK4, IRF1, BAZ2B, FUBP1, ABL1, VDR, NUP98, STAT2, GATA6, BCL2L12, EGFR, IL31RA, ARID1B, NTN4, NKX3-1, NUP210L, IFNA21, ADAMTS18, PAK3, MITF, ITGA4, CDKN1A, SMARCB1, MECOM, PRKAR1A, TET2, LZTR1, FSIP1, CXCL10, KLF4, POLE, PCDH18, KMT2D, PIK3C2G, EMG1, AKT3, CBLB, FCRL4, IL20RB, TNFRSF1A, IL2RG, MSR1, IRF7, PTCH1, ERCC4, MAGI2, AKAP9, POLR2B, HRAS, CCNQ, POLR2A, TRPA1, ZBTB20, TP53, MRTFA, ERCC2, PSME1, IL10RA, TBX21, SUFU, TRERF1, IFNAR1
Column: 41416_2020_1090_MOESM2_ESM.xlsx-SupplementaryTable3-Supplementary_Table_3_List_of_cancer_driver_genes_included_in_the_custom_capture_bait_used_on_the_n_18_external_validation_samples
Caption: from The University of Queensland Australia and the Auckland region New Zealand (n = **1**)  Supplementary Tables 1–7

Paper: PMC7782512
